Gene lists read by software from the paper's tables and supplementary files (Rummagene). Names were converted to human gene symbols, whatever the organism studied; row order is not kept.

Genes (909): CFH COL9A2 DZIP1L LTBP3 TPM1 CIZ1 ADAMTS16 MMGT1 SCG5 DUSP5 SUSD6 GFPT2 MRTFA ARL4A AMIGO2 EIF1AY STK17B SRGAP1 SMIM29 DHRS2 TMEM190 CD59 BGN CD9 VASP MLXIP GREM1 FKBP1A BASP1 ZEB1 SGCB SLC16A3 BDNF HOMER2 SPOCK1 IFT46 YIPF5 TMEM50A APBB2 STRA6 LGALS1 ASAP2 CITED4 GLIPR2 S100A2 IL7R HEYL SCUBE3 MMP2 EGR3 MAP1LC3A C3orf52 YBX3 ARPC5 ENC1 MAP3K8 P4HA2 TUBB2A GRAMD1A HOMER3 B9D2 TIAM2 EPHB6 C1orf56 NES NT5DC2 EIF4EBP1 WIPI1 FXYD5 TP53I3 MAP1B ODF2L LIMD2 UCK2 AAGAB GAD1 DCBLD2 MBOAT2 FUT8 PORCN BLOC1S2 IFRD2 CBFB TRADD FHL3 SLC35G2 PGM2L1 CDKN2A GALNT18 CMTM3 PHKG1 ENDOD1 MYO10 CCNA1 LIMK2 PTGFRN TPM4 TES TMEM158 CARMIL1 FOSL1 DEAF1 LGALS3 CACHD1 PACS1 HAPLN3 F2RL1 MSANTD3 SUMO1 TMEM120B TGFB1 SDC2 ZNF608 DPYSL3 NUDT18 ARL6IP5 ZFY UBXN11 PDE5A MEIS3 BMP2 SMIM3 PDGFA ANOS1 GAL TIMP4 RUNX1 AGPAT4 SRGAP2C PRAF2 FAM86B1 PHLDA1 CHPF2 LTBP2 IQCE TMSB4X COQ10B S100A11 APLP1 CLDN4 TNFRSF10D MLLT11 RRAGB STX1A DNAJB5 PPP1R14A NPPC SPRY2 SPP1 FHOD3 SYT11 TMEM9B TWSG1 SPRING1 IL15 CFAP36 ATOSB LIMK1 SPECC1 PITPNC1 JUNB TFPI2 SLC25A51 FOXS1 OSBPL10 BSG TMEM184B PPP3CA PLK2 SHB MYH9 DSC2 RHOC ETV6 FBXO32 QSOX1 RABIF DKK1 SIRPA CREB3L1 TASP1 WDR54 EFHD2 GPR137B CHST2 SMAD7 NDRG4 NBPF14 POLD4 SRD5A1 PODXL COL1A1 LAMC2 DNASE2 TVP23B FLYWCH2 NPC2 HEY1 HIVEP3 UBTD1 CHST11 HMGXB3 POMT2 H4C8 RPS4Y1 EMILIN2 P4HTM PACC1 CERCAM TMEM92 SLC16A4 GEM SOX4 FN1 CKLF GRIA3 ARSG DUSP10 STK38L INSIG2 BROX PMAIP1 VASH1 KCTD11 NIBAN2 CELSR1 CTHRC1 VSTM4 RGS2 CAV2 PSMD2 PLPPR2 KLRC2 TCEAL3 ITGA2 LMCD1 CTTNBP2NL WDR73 UBE2E3 LRWD1 FJX1 SH3BGRL3 GPC6 OLFM2 ARMC9 PLEK2 PLA2G15 BAX ARAP2 KLHL5 BIN3 FBLIM1 LOXL2 NKAIN4 PGBD5 TSPAN13 FBXL20 SAT1 GATD3 SPARC IGFBP2 PTGER2 ATP1B1 UBE2D1 GULP1 CDKN2B MED21 MAP1LC3B ADAMTS6 DPCD WWTR1 SNAP25 HSD11B1L STK17A TMEM165 GIP ZNF430 PRR5L ID1 CDKN1A PLXND1 RECK XRCC4 GALNT10 CARD11 POLR1G KLF5 PTHLH ANXA5 TMSB10 TFF1 IFRD1 TSPAN2 ABLIM3 PRSS3 VGLL3 ARMC10 SPHK1 CTXN1 ANXA8L1 GLIPR1 SUSD4 FMNL3 ZNF469 SNX25 PCSK5 NTNG1 PLPP4 LEFTY2 PLAU EIF5A IFT22 RPS27L PTPN14 AFAP1 DYNLT1 BRD3OS TMC7 IQGAP1 RNF128 ABR NUMBL MEAF6 NCF2 ID4 RAB3B MSN RNF139 ACTA2 FBXW9 TMEM17 KCNG1 INAFM1 CEP15 CNTNAP2 NGF LOX SERPINB8 RND3 TUBB6 TUSC3 BMPR2 FKBP7 PNMA1 NDFIP2 NABP1 SLC6A8 TSPAN15 PTPRS PIK3CD ERV3-1 ST3GAL4 TGFBI STMP1 USP6NL ANXA2 AKIP1 MFGE8 P3H1 BMF MTURN NRBF2 SVIL ITGAV AXL DNAL1 AEN RRAS FHL2 USB1 ABHD2 PDLIM7 COLEC12 TET3 CTNNB1 PRSS23 STXBP6 GLS AKAP12 SH3KBP1 ZBTB38 SH3BP5L SRGAP2 UBASH3B COL7A1 NCS1 ITGB8 RAB30 CD24 COMP C12orf75 CREB5 TMEM117 TEAD2 FBXL8 SERPINE1 RCN1 RASD1 EPDR1 ARPC2 SERPINE2 CNN2 AGRN COL5A1 SRRD ZYX NOX4 CASTOR1 SLC75A1 PKM MYADM ARL5A KLC2 NICOL1 DR1 INHBA BBC3 WNT5B ZNF274 LEFTY1 PHLDB1 CEMIP2 TNFRSF12A KRT18 ANXA8 BLZF1 HTRA1 IQCK OCIAD2 OSCP1 IL11 FOSB FRMD6 SOX9 TGFB1I1 GPR157 CD151 BEAN1 SPSB1 NIPA2 NANOS3 ADA ARL4C PRMT2 FGF1 FHOD1 SLC25A14 MAP7D3 TNC KRT7 PIEZO1 TPST2 TM4SF1 VMP1 ANKH HBEGF CCN1 ARFGAP1 KLF4 MICA NME2 DNASE1L1 NHERF2 F3 KCNN4 AFAP1L2 DDA1 ARPC1B SEMA3D PTK7 PMP22 DKK3 KDM6B GAS2L1 LEF1 CBX6 ZMAT3 EIF5AL1 CCDC74A HES4 SLC25A24 TBC1D10A DAAM2 PPDPF CD44 NBL1 GAS6 TNFRSF19 SLC2A12 USP9Y PGAP4 CDC42SE1 SLC41A2 CFL1 BMERB1 PFDN1 C18orf32 IFITM10 PXN TPM2 ZDHHC24 NRP2 DHX32 MICAL1 FLNA PDGFRA NME7 SAMD11 TBPL1 PFKFB4 SUSD1 KCNC4 KIAA1755 DLX2 ACTR3 IGFBP5 SULF2 ALPK2 BBLN CCND2 SLC49A4 GRB10 DSTN RND1 EPHB2 TAGLN SLC4A7 MFSD11 PAPPA TNFRSF21 RHOD ID3 BHLHE40 ANXA1 MYL9 SRP9 DSG2 NLRP1 MORC4 KIF3A SPOCD1 SAMD9 DCBLD1 TMEM54 MUC12 PFKP PKIB DDB2 MYO5A BEND6 ABRACL BMP1 PHLDA2 VIM SEMA3C LARP6 CD58 TGFB2 SEMA3B FERMT1 FANK1 BTBD1 TANC2 DUSP4 MMP14 BTBD10 CYTH2 CAPN2 TAX1BP3 SELENOT OSBPL3 FADS3 USH1C SGK1 IER3 SH3GLB1 CCN2 PLP2 LOXL4 ADAM19 ZNF267 MRC2 COL1A2 MAFK RSL24D1 SKIL SEMA7A SELENOM CPE COL9A3 ABCC3 NKD1 TIMP1 SPOCK3 NECTIN4 TSPAN5 CAVIN1 OSTM1 S100A3 M6PR IGFBP7 EFR3B TAGLN2 TIGAR SGCA NPHP1 SRPX PLEKHB1 TUFT1 PYGB UCHL1 IMPDH1 TUBA4A TMEM59L LIMA1 WFDC3 GNG12 PRKCI FIBCD1 CXXC4 PPIC ADGRG1 THAP1 VAMP3 CLPB SMIM30 NOL3 IGFBP6 MXD1 TPBG EHD2 LURAP1L FAM89B PCSK1N RPGRIP1L CDYL MOSPD1 DUSP11 FAM174B DLGAP4 C14orf132 CDH6 MSX1 BORCS8 PLAUR YWHAZ SH3RF1 SLC52A2 ZNF703 JAK1 EFHC1 STRAP ZNF140 AP1S1 PIEZO2 IGFL2 AKT3 GLIS3 MAP7D1 NR1H2 CDH2 GPX8 IDS ZDHHC2 MTMR2 ROR1 TXNDC9 FGFR1 KIAA0040 BCL11A UACA AREG SMOX APCDD1L TM2D1 P3H4 MEAK7 ITGA3 BCAR1 OXTR ZNF385A TIMP3 EVA1A CRIP2 CRLF1 EGFR REEP4 MAML2 CHST3 GRK6 TNFAIP8 RASL11B NBDY F2R KRT19 EMP3 CNN3 TRIM32 DNM1 DCUN1D5 MMP24OS KRT8 FILIP1L MDFIC SYTL2 CHIC2 KIF3C EFNB2 CD52 SHISA4 LAMP2 BCAR3 TUBA1A LRP10 ZNF880 C19orf33 ATP1B3 LTBP1 ITGA11 ITGB1 FZD6 NNMT ADAM9 CST6 PCDH9 COL6A3 PPP1R15A MRAS MICAL2 HACD1 DSE HPGD EGLN3 FOS EIF5A2 ITPR3 PLEKHO1 SRGAP2B NXPH4 PTPRE ENAH RALB LBH PEDS1 CNN1 FAS RRAD ACOT9 G6PD CREB3 DBN1 ODAPH LIF GAN SLC39A10 VCAN SRPX2 DDX3Y PTPRN JOSD2 ZNF503 PITPNM1 PDGFC SEC14L2 CADM1 GOLT1B RBM7 PAWR ULK4 KIAA1549L FSCN1 RCN3 ANGPTL4 BMP6 LRIG3 GTSF1 GPR87 UPP1 LAMP5 TMED3 SLC10A3 LAMA5 ITGB1BP1 LIMS1 RASAL2 MBNL2 TP53RK ZC3H12A ITPRIPL2 TTL SYTL5 RUNX2 S1PR3 IFI27L2 THBS1 PLK3 EDA2R TMEM167A ME3 SACS SPINT1 HMGA2 SFXN3 PCNX2 CSGALNACT2 ABHD12 PMEPA1 RNF152 GPC1 HSPB8 C8orf48 JAG1 CYB5R4 TMEM132A HS3ST3A1 FLRT2 GUCA2A WSB2 SHKBP1 ATP6V0B ARL16 SNAI1 UNC5B PTGES DAPK3 SYNC TSPO NBPF1 CDCP1 S100A16 TAGLN3 RAMP1 EGR2 TESC SERTAD1 ATF3 NAV1 YKT6 FLNC FBXL6 TOR1A RTN2 RAB31 FABP5 MXRA7 GADD45B SEL1L3 SIRT6 SMURF2 DYNLT3 MLPH FBN1 SLC35F6 ANKRD1 TENM3 RRAS2 MCUB RAB22A PHLDA3 NUDT4 ADAM12 SPATA18 ACTL6A NEDD9 SEZ6L2 PDLIM4 PSD3 CLTB ARMCX2 C19orf25 MAPRE3 ORAI2 DCAF13 SMIM15 RRM2B LTBP4 FSTL3 ATP6V1G1 GNPDA2 BICC1 SLC7A5 IER2 PALLD MTHFD2 QPCT NMD3 ZNHIT2 SLC49A3 PRAG1 MVP LYPD1 PPP1R13L MDFI WLS ELK3 ECE1 LRRC8C MFSD12 AP1S2 RHOF TRIO ADAMTS12 TWF1 CHST1 ULK1 P3H2 CDC42 YRDC ENO3
Column: EMS151900-supplement-Figure_6_Source_Data.xlsx-DEG_HBO_differentiation_to_chol-Unnamed_36

Genes (1174): MACF1 AKAP12 TIMP1 GUCA2A KLHL4 IL11 DEAF1 PTPN14 MICALL1 PAPSS2 DHX32 STXBP6 NUMBL TGFBI DPY19L1 ATXN1 B9D2 CBFB ADAM9 IFT80 BBLN GTSF1 CTXN1 PHKG1 SGK1 NME7 FHOD3 OSBPL3 TJP1 SLC7A6 TRIM38 PCDH9 TMED3 F2RL1 RPGRIP1L TCTN2 CD24 ADO AP1S2 SNTB2 MAP3K8 RHBDF2 SLC12A2 RECQL EIF1AY PTMS DPYSL2 ABRACL NCF2 NHERF2 GORAB KLF5 NNMT EDN1 CERCAM ARMCX2 SLC41A2 MLXIP MFSD12 ANKLE2 FBLIM1 HEY1 P4HA2 TMEM54 USB1 S100A13 UBE2Q2 C19orf33 CBLB SLC25A24 LAMP5 ETV6 LARP6 SEC22B CALU UBXN11 ATP1B3 JUNB CLDN4 ENDOD1 TTPAL CNN2 RAB30 TRADD PLP2 ZBTB7A LMCD1 SLC35F6 RALB DACT1 MARCKS CMTM7 RNF187 PPDPF DHRS2 PDLIM7 ODAPH MEX3D SMOX LYPD1 ANKH DTNA BROX JAK1 KIAA0040 FILIP1L SLC4A7 COL1A1 TMEM243 AKIP1 SUSD1 LAMA5 MYLK YIPF5 MICAL2 EIF5A TLE4 EPPK1 PDGFRA UBTD1 PGAP4 SALL1 CSNK1G3 NECTIN4 RASAL2 KIAA1549L POLD4 NTAN1 BHLHE40 RNF44 SLC75A1 SAMD11 CDKN1A MTHFD1L MAP7D3 PPP1R14B SERINC2 NDFIP2 SLC30A7 ZNF506 MYO5A FAM50A SMURF2 MRC2 CRLF1 SRRD ELK1 GAS6 PLXNA3 SNAI2 VCL VCAN CARD11 TET3 AMIGO2 PMP22 SEMA7A PAFAH1B2 ABR CHD9 COQ10B TLNRD1 UBLCP1 SCUBE3 SNAI1 USP46 RGS20 IER3 KCNC4 TNFAIP8 TOR1A PMAIP1 SMIM15 WWTR1 KRT19 LGALS1 CRIM1 ZYX PRMT2 ZNF827 RABIF KLF10 TMSB4X FBN1 NGF EPDR1 SERPINB8 TMEM51 PEA15 BBC3 APLP1 CUEDC1 PRSS3 RPP25 KLHL5 MAP1LC3A NIPA2 PLEKHA3 WIPI1 USH1C MFSD1 ATP6V1G1 ZNF414 GAL LPCAT4 COL9A2 SLC25A51 HMGXB3 PMEPA1 HES1 BTBD19 CCDC186 NRBF2 PDCD2 JARID2 ZNF880 SUSD6 FERMT1 SVIL KLF4 CNN3 IFT81 ZNHIT2 S1PR3 GAN FBXL20 DLGAP4 DLX2 MEIS3 TNFRSF12A PRKCA IGF1R IFI27L2 AP1S1 SH3BP5L ELK3 TCF4 ABHD12 TIGAR FNDC4 SACS AFAP1 CDH2 CRACR2B ZNF430 ARL4C ADAMTS6 HECA ZNF92 SLC52A2 GRK6 ID4 ENTPD4 BLZF1 TUSC3 CDR2 PGM2L1 NES UBE2E3 TAGLN3 PPP1R14A CHST1 GLRX5 WFDC3 PIGX ARPC1B DKK3 MMP24OS CPE PTGER2 ZNF146 BLOC1S2 B3GALT6 COL7A1 FAM174B CNN1 ARPC5 LIMA1 SYTL5 PTK7 ULK1 SIPA1L2 EHD2 ITGAV LOXL4 IFNGR2 SPRY4 GFPT2 PRAF2 WSB2 CCDC126 UCHL1 LYSMD2 SEMA3C TMEM50A IDUA SEC14L2 RCN1 FMNL3 PORCN ENC1 KRT8 NKAIN4 PLEK2 ENPP1 OXTR CLCF1 RBMS2 NETO2 SAT1 PRR5L KLRC2 S100A3 EIF5A2 SH3KBP1 CAPN2 IDS STIM2 PFN2 DNMBP PKD2 DDX3Y SERTAD1 CADM1 TAGLN2 ZEB1 FAM168A PIEZO2 PHACTR2 MEAK7 BCL10 NABP1 FSTL1 PFKFB3 SUSD4 WNT5B ETS1 MAP1B COL9A3 LIMS1 CDK8 SFRP1 ARL5A SLC49A3 PHLDB1 TAGLN ANXA8L1 BTBD1 S100A11 TUBB2A FIBCD1 BMERB1 MYOF KATNBL1 METRN SDF4 EFHC1 CTNNBIP1 GOLGA7 GNG12 BASP1 ADAMTS12 FBXL8 FSCN1 ITGA2 PLXND1 FKBP14 SH3BGRL3 VAMP3 GLTP MORC4 TES PTHLH SAC3D1 BECN1 PDGFC ANOS1 CAV1 LPAR6 SHB NUDT18 RECK MTURN AGRN SLC6A8 NDRG4 ATOSB FBXO32 CKLF CNTNAP2 SH3RF1 SELENOM CACHD1 FZD6 FXYD5 DUSP5 NMB MAPRE3 SOCS4 ATP1B1 TRIO CD52 GLIPR1 BICC1 SMIM13 TRIM32 CPEB2 TUBA1A CST6 KRT7 NANOS3 PTP4A2 RNF168 VIM PTGFRN ZNF562 MVP FHL2 SLN SPOCK3 ITGB8 PIP4K2A KRT18 LRP10 SLC35E1 LIMK1 SMAD7 GOLT1B ROR1 MDFIC GNB4 SRP9 KSR2 NBPF1 FAM89B CAPZA1 PCSK5 RAB28 FOSL1 MSX1 CEBPB TMEM65 MIB1 JOSD2 ABCC3 KLC2 GREM1 VASH1 SNAP25 CD58 FRMD8 TIMP3 SMIM30 CNIH3 DKK1 SKIL PLPPR2 NLRP1 MCUB MAP2K2 ASAP2 PDGFA TDG SYT11 TMEM107 CREB5 DNM1 KIRREL1 DNASE2 BEAN1 CDCP1 TRIM8 H4C8 HOMER2 YRDC RFK TNFAIP1 CLIP2 TSPAN13 LRRC8A LRRC8C CDC42SE1 LEFTY2 TMEM17 DBN1 ZBTB38 INHBA MED21 ZDHHC2 TFF1 RNF139 SERPINE2 EPHB2 PLPP4 LGALS3 ACOT9 RND1 IER5L CCZ1B CHST11 TLE3 HMGA2 TPGS1 BLOC1S4 GPC6 WNT7B ARHGEF40 KDM6B ZNF626 KCTD10 IGFBP7 STK17B PLEKHB1 EMP3 PRXL2C ANXA5 SMIM29 F2R TINAGL1 ACOX3 TGFB1I1 TNFRSF18 INAFM1 LIMK2 CDKN2A CDH6 EIF4EBP1 RUNX2 TNFRSF21 MAML2 CDKN2B YWHAH NTNG1 MSRB3 LAMC2 DPCD PALLD MALT1 NUTF2 MICAL1 CARMIL1 RASA2 TANC2 SFXN3 TULP4 CREB3L1 PAPPA KLHL2 REEP4 NPPC ADA ITGA6 HIVEP3 ZBTB22 ARMC9 SPOCD1 DAPK3 SOX4 CRIP2 CIZ1 RHOD ITPR3 NUDT4 IMPDH1 RRAD TMEM92 SRGAP1 BCAR1 PLEKHO1 PLA2G15 CHMP4B CTTNBP2NL GRAMD1A MLLT11 DZIP1 FGD6 P3H2 PODXL TGFB1 TMEM9B OSTM1 LTBP2 SLC16A4 ST3GAL4 C1orf56 SRGAP2 FN1 DYNLT3 FGFR1 SSU72 AP3M2 PNMA1 CCDC50 ACER3 PLEC SLC2A12 GPX8 NRXN3 ZNF469 TAX1BP3 ORAI2 NICOL1 NPDC1 ABLIM3 ARFGAP1 PDLIM4 PCSK1N RBAK-RBAKDN TVP23B RRAS2 FMNL2 CCN1 XRCC4 RNF145 PAWR NPHP1 C8orf48 NMD3 PLK3 ACTR3 TNIP2 ZBED6 HSD11B1L FLNC MDFI ZMAT3 GXYLT2 FGFRL1 ECE1 WDR73 CELSR1 ADAMTS16 ARAP2 FKBP10 TM4SF1 BMP1 TMEM184B HEYL PAXBP1 MRTFA ID3 TUT7 GRB10 PACC1 EFR3B RPS4Y1 TFPI2 IQCK PSD3 RAC3 C5orf24 REEP3 SMG6 GEM EGR2 RNF128 SERPINE1 DSTN MMP2 LIF LURAP1L SEL1L3 MOSMO JAG1 GLIS3 PKIB TNFRSF19 GALNT18 H2AC6 ARL4A BMPR2 BAK1 DPYSL3 TAF13 CASTOR1 CTU1 RAB3B LOXL2 CSGALNACT2 IQCE MAP1LC3B CD59 MMP14 AREG TIAM2 PEDS1 FAM86B1 PGBD5 ODF2L CEMIP2 BMP6 MAFK SRPX2 TUFT1 ADAM19 SRGAP2B CHIC2 APCDD1L CAP1 LRRFIP1 THAP6 BTBD10 CD9 FGF1 BBOX1 IL15 SPARC STRAP TEAD2 CCN2 VMP1 TMEM263 RNF11 PRSS23 ANXA8 RAC1 PCNX2 HBEGF SIRPA TP53I3 HOMER3 DNAJC22 YWHAZ PMM2 TMSB10 DNASE1L1 ERV3-1 LRIG3 LCA5L NKD1 WDR54 VSTM4 MAP4K4 TSPYL1 CCDC74A CTTN TENM3 ANXA1 SPHK1 COLEC12 TNFRSF10D ATP6V0B ITGB1 SRSF9 GPC1 DDB2 DSG2 MSANTD3 FBXL6 DDR1 SPP1 C14orf132 COL1A2 CLTB DDA1 FRMD6 NENF KPNA4 RNF152 SAMD9 HTRA1 ANKRD1 YKT6 AEN MBOAT2 DAAM2 SPINT1 PGP THBS1 EFNB2 MAP4 TMEM120B DVL1 LPCAT2 SMAD3 QPCT PITPNC1 BRI3 CFL1 DYNLT2B EMILIN2 SSBP4 FSTL3 SNF8 DSP NOX4 STK38L SPRING1 PARVA SUMF2 SLC38A1 S100A2 MFSD11 HRAS OLFM2 BMF TMOD2 DOCK5 NT5DC2 GPR87 ABTB2 ME3 CHST3 ADGRG1 ABHD2 RPS27L STX1A SENP5 FABP5 RRAS NXPH4 SYTL2 AGPAT4 RBM7 TNIK TWF1 SPATA7 TPM4 ALPK2 CDC42 ARHGAP31 DCBLD2 CEP15 DSC2 IFT22 UCK2 PIP4P2 GPR157 SLC49A4 HAPLN3 EPS8L1 BCL11A CITED4 KCTD11 MTMR2 PTPRN IGSF3 ENOX2 STK17A IL7R DNAJB5 DOCK1 FUT8 HS3ST3A1 STRA6 ARMC10 SEMA3B TIMP4 DYNLT1 COL5A1 SLC35B3 ACTA2 CTNNB1 P3H3 LEFTY1 YBX3 TTC3 SLC16A3 SUMO1 CNTNAP3 F8A1 SPRED1 UBASH3B COMP TSPAN15 IKBKE CNEP1R1 TMEM117 FAM174C ZNF503 KLHDC8B LMO4 BCR CC2D2A GALNT10 CD151 TSPAN5 SLC39A10 TPM2 PIK3CD KIF3A STX2 LIMD2 IGFBP5 CTHRC1 ARSG PIEZO1 FJX1 FAS COL6A3 MSN GLS DCBLD1 STARD13 RHOF GLIPR2 ZNF267 FLYWCH2 CXXC5 MYH9 F3 FOXS1 LRCH1 PTGES TMEM158 TPM1 S100A16 SRGAP2C OCIAD2 PXN MAP7D1 RELB ZSWIM6 NRIP1 DNAL1 SRD5A1 RUNX1 PACS1 ZNF703 SRPX HPGD GAD1 RAP2B EHBP1 EGR3 SULF2 OAF CAMK2N1 EFHD2 UPP1 LAMB3 KCNG1 FLRT2 LBH GMCL1 IRS1 GAS2L1 IGFL2 SEMA3D P3H4 VASP TLL2 FLNA PFDN1 POMT2 PTPRS TMEM190 NTN4 ARPC2 SGCB NCK2 TSPAN2 EPHB6 AFAP1L2 HSPB8 SNX25 MYO10 SPATS2L OSBPL10 WDR41 DEXI SH3GLB1 KIAA1755 CHSY1 QSOX1 KIF3C APP TMEM267 TMEM45A RCN3 MUC12 TTL RCN2 NBL1 BICD1 SPIRE1 PPP2R3A PFKP EGLN3 OPN3 MXRA7 PKM SPSB1 CAV2 CDK6 BRD3OS MRAS BEND6 PTPRG KCNN4 SFT2D2 FAM110B NBDY SPATA18 SYN1 TTYH3 AKT3 TCF7 GULP1 CXXC4 PHLDA3 PPIC ICE1 SCG5 MICA PYGB CYB5R4 DLG5 FAM171A1 DYRK2 CHPF2 DMRTA1 CD44 EDA2R HIC1 SMURF1 PPP1R13L SCAMP5 NBPF14 PRMT2IP KCTD17 MYL9 IQGAP1 LEF1 SETBP1 KCTD13 PHLDA2 PLAUR IGFBP6 TM2D1 NAV1 FKBP7 CDC34 MEDAG TMC7 TPBG CCDC71L USP9Y TNFRSF10B CDYL ARHGAP5 WLS LTBP3 TMEM132A UBE2D1 RTN2 TMEM167A NPW NIBAN2 BMP2 RAB31 MPZL3 IGFBP2 CBX6 ARHGEF35 SELENOT TMEM59L KREMEN1 TWSG1 PLAU POLR1G GRIA3 CCNA1 ANGPTL4 AKIRIN1 OSCP1 DZIP1L SGCA APBB2 TRAPPC10 ATF7 NR2F1 SLC10A3 UACA CFAP36 KIF26B CHST2 TMEM250 PIERCE2 LOX BCAR3 AAK1 SHISA4 FHL3 PRAG1 PRKCI ITGA3 ZBTB1 GPR161 TESC PRKD3 TMEM165 PHLDA1 SMIM3 CCND2 BIN3 RASL11B ZNF71 ADAM17 STMP1 ADAM12 TSR3 GIP PPP3CA UNC5B TCEAL3 SYNJ2 EGFR TRABD2B SEZ6L2 MFGE8 ENAH BDNF TBPL1 BAX TXNDC9 PFKFB4 RAB22A TNC SPRY2 EIF5AL1 HES4 TGFB2 AMOTL2 FADS3 NRP2 LTBP4 ULK4 GNPDA2 C1orf216 C12orf75 USP6NL ZNF608 PCED1B PTPRE ZNF385A RIN2 PRICKLE2 AXL MLPH ZDHHC24 C1orf122 CMTM3 PITPNM1 PLK2 SOCS6 RTKN2 DSE PPP1CB RASSF4 FANK1 SRM EPHA2 GPR137B NCS1 SOX9 ITGA11 IFITM10 BGN GGPS1 SPOCK1 PTPRA RRM2B SLC35G2 SYDE1 RFLNB ANXA2 CAVIN1 ITPRIPL2 DCUN1D5 C3orf52 FKBP1A NOL3 LDLRAD3
Column: EMS151900-supplement-Figure_6_Source_Data.xlsx-DEG_HBO_differentiation_to_chol-Unnamed_48

Genes (1574): ANXA2 GNG12 LYSMD4 TOR1A TK2 MARCHF2 ZBTB7A ENOX2 HEYL RRAS2 SLC49A4 ADAMTS16 SYTL5 GPR157 TMEM65 CCN1 TMEM158 OXTR SUMO1 FBXO3 IFT80 ERGIC2 SRSF9 PODXL RPP25 FILIP1L SPINK1 NKD1 PHLDB1 QPCT UBE2A IGF1R PAPPA IL11 PFDN4 MED15 NBDY PCSK1N LOXL2 ID4 PDGFC FBXL8 POLR1D PTPMT1 PLA2G15 MIEN1 CAVIN1 SPSB1 SRPX2 NUTF2 SLC2A12 ANGPTL4 VASP DPF2 EFHC1 ABHD12 SLC30A7 TGFB1 PTGER2 PLEC ITPRIPL2 SEC22B MAP1LC3A SHB H2AC6 TPM1 CYTH2 SLC39A10 IQCE JUNB RTN2 PRXL2C B3GALT6 HPCAL1 MRC2 PTK7 SGCB BUD31 BCAT1 ZCCHC17 APCDD1L FHOD3 LGALS3 LMO4 CTHRC1 S100A2 BAMBI ZNF608 PPP1R14B SNAI2 DNM1 TNS1 DKK1 LAPTM4B GMCL1 YTHDF1 S100A13 CCDC74A PPP1CB TJP1 SOCS6 PFN2 NIBAN2 OSTF1 SLC16A3 MAF1 WSB2 CC2D2A FBXW5 IGFBP2 PLIN3 RBCK1 C8orf48 BRD3OS DNAJC1 TAF10 DPCD ID1 SHKBP1 ITGA2 ZNF267 DVL1 ATXN1 CDC42SE2 BGN WIPI2 PACC1 NICOL1 FAM174B MYO10 COA8 LRWD1 PTGES NDRG4 KCTD9 LPCAT4 GNPDA2 MPZL1 GLRX5 STARD3NL TP53I3 NIPAL3 SIRT6 TNFRSF12A AP2M1 EHD2 TCF7 TSPAN2 TSKU FAM168A ANKRD1 PLK3 VCL ADAM9 DDA1 CEP15 TUSC3 CHURC1 C19orf25 SNTB2 RUNX2 ACTR3 TMEM80 AXL ZDHHC12 ARL3 RBM15B SGPL1 DOLK PLEK2 LPAR6 RNF187 KIF3C USB1 SLC38A1 RECQL RHBDF2 PYCARD MRS2 CHSY1 MTHFD2 JARID2 FAM53C APLP1 SSU72 AMFR BCL11A NABP1 ARL4C BRD7 IL32 GATD3 DSTN TSPAN5 MED10 CHST11 SRGAP1 TNFAIP1 NIPA2 RABAC1 CTTNBP2NL DYRK1B ELOVL4 ETS1 BHLHE40 TAX1BP3 CDCP1 F3 NDFIP2 ERV3-1 BMP2 DUSP11 RAB31 SUSD1 IL7R M6PR FOXK1 MTHFD2L ERCC8 ARMCX2 C1orf56 TBC1D10A C14orf119 DLX2 SUSD6 AEN MEIS3 SKIL CORO1B SINHCAF CCDC71L AREG PDLIM7 SAMD9 LOXL4 TM4SF1 DUSP5 PFKP PPP2R1A RPS2 SYDE1 SEL1L3 STX2 YWHAQ TMEM267 FIBCD1 DPY19L1 BBOX1 ANXA5 MXD4 SP110 WDFY2 NTNG1 HPGD STARD13 PPP4C ZDHHC24 ZNF414 LYSMD2 EFNB2 CMTM7 FDX1 KCNK6 ITGAE DYRK2 PPP3CB STARD3 RAP2B BRMS1 MPV17 UBE2E3 UBTD1 NOX4 PHLDA3 SPOCK1 AP3M2 MYL9 ABHD2 PTHLH GRAMD1A FAM86B1 C1orf122 PGP ABTB2 CREB3 LMCD1 MORN2 SRRD HOMER3 ACTR1A NPDC1 KRT19 SPRY2 COPS9 UBTD2 PDLIM1 E2F3 SSBP4 EIF5A COPRS SPATS2 CDH2 S100A10 ENC1 GTSF1 HEY1 TMEM117 LACTB TLE3 B3GAT3 ABTB1 ARFGAP1 ITGAV BRD9 TAF13 LRIG3 CEP41 CNN2 EMP3 CMTM3 SRD5A1 WLS GLIPR2 STK38L DHRS2 SLC16A4 NR1H2 H4C8 GOLT1B RTKN2 PINK1 PRKCI TTPAL VSTM4 TMSB10 INPPL1 CLSTN1 PRKD3 ABCC5 RAB30 ADA CD59 SFRP1 DYNLT1 GXYLT2 MAFB FGF1 LURAP1L IFT22 XXYLT1 SERPINE1 S1PR3 ETV6 TPGS1 KREMEN1 PDCL STK24 CRIP2 C11orf24 RNFT1 EPHA2 CHPF2 SPRED1 KIF26B RDH14 GAN PLPPR2 LYPLA2 PLXND1 VIM OAF GPC1 VSIG10 LIMD2 DTNA CPEB2 RGS3 TPM4 GOSR2 SUMF2 DMWD CLTB SPG21 CDC42EP2 YBX3 CEP89 ITGA6 MED19 RCN2 RRM2B OSBPL10 NEK7 BEAN1 TNFRSF21 CAPZA1 CCNQ THBS1 ZNF71 DNMBP MIMS2 SIAH1 ARPC1B NPC2 STMP1 ID3 EBPL RBM4B CHFR LPIN3 RNF145 LDLRAD3 USH1C GNAI2 ABRAXAS1 VTI1B TUFT1 PLEKHA3 DEF8 JMJD8 ANOS1 PRMT2 GPR161 FERMT1 SDF4 GFPT2 AGRN SRGAP2 PAFAH1B2 TWSG1 C2orf76 DKK3 CACHD1 YIPF2 IGFBP6 SPOCK3 STK17A RBAK-RBAKDN UCHL3 TINAGL1 MYOF RNF44 ITPR3 ASF1A ARMC10 ARL16 TAGLN3 PTPRA ANKLE2 PIGX ADAM15 RAMP1 SLC52A2 COX19 SEMA7A DNAJC24 CBX3 COL9A3 HES1 OPN3 INHBA TUBB2A SAMD11 SPATA18 SLC6A8 FLYWCH2 NCS1 GOLGA7 SPINT1 MFSD11 SS18 TDG RAB18 ACTR10 DCBLD2 SLC35B2 RABEP2 BTG1 DAAM2 CKLF PPP1R11 PLEKHB1 PTOV1 LTBP1 MCRS1 PCBP4 MYO5A SCG5 CUEDC1 GPX8 METRN DDR1 TNFRSF19 EPHB2 DSG2 CDYL KIF3A TBPL1 FAM174C MAPRE3 SPP1 BMPR2 VGLL4 CARS1 FSTL3 TMEM129 CBFB CTXN1 SUSD4 CYB5R4 TFF3 RABGGTA PHKG1 SHISA4 GGPS1 AKIRIN1 NDRG3 SYNC KLF5 FBXO32 MRGBP BMERB1 TAGLN SRGAP2C AGPAT4 ACOX3 PKM POGLUT1 CHST2 GPN1 PKIB MAP3K8 ALKBH3 GEMIN2 SPNS1 ZNF580 IER5L GLIS3 PCNX2 HMG20B LTBP4 RAB5C TUBA1C EMILIN2 RNF24 TOMM34 CDR2 NCOR2 MAP4K4 EIF5A2 KIAA0040 SLC4A7 FOSB PNRC1 SIPA1L2 CRIPT LAMA5 PNMA1 FNDC4 INPP5F IFTAP KCNC4 CASK FAABTP CCZ1 PSMD2 WTAP RASL11B ELAVL1 TUSC2 MDFIC TSPYL1 GUK1 TRIM38 FAM110B BRI3 NDUFAF8 TIMP3 EMC10 CFAP36 PDLIM4 SYT11 NTN4 TSPAN13 SRM ACTA2 PIP4P2 HTRA1 GAL CFL1 SRA1 KRT8 NEIL2 TNFAIP8 ACOT9 TTLL1 RNF126 FABP5 FAM234A GRB10 CDC42SE1 CRYZL1 H1-10 TRIO ABR UBLCP1 DOK4 CNTNAP2 HCFC1R1 TGFB1I1 PPP1R18 SEPTIN6 ARPC5 INAVA TESC NNMT TOMM40 BIN3 KLF10 SDCBP BCAR1 STK17B NLRP1 SRSF8 TMEM190 PRAF2 IFITM10 SLC75A1 LGR5 RGS2 COMMD9 SMOX TENM3 SERINC2 RCN1 TSLIG3A COPS8 PTPRS EGR2 YBX1 AFAP1 MLPH CBLB SYT12 IRS1 CTU1 TMEM17 SH3BGRL3 ATP1B3 PLEKHO1 KIAA1549L NKAIN4 SEZ6L2 SHQ1 TUT7 FADS3 MAP7D1 TES TLNRD1 STRA6 PCDH9 TAGLN2 SH3RF1 TUBA1A HIC1 TNS3 ATP5F1D ZNF430 SLC35E1 PBX3 GAD1 MAFK TGFB2 TRAPPC10 CAPZB ACTR1B PTEN SCAMP5 GIGYF1 PFDN1 TMEM250 PMAIP1 SLN BICC1 LIN28B RNF41 PRSS23 MAML2 PAM DEXI SERTAD1 AFAP1L2 KIF9 TMEM208 SEMA3C CERCAM KLF7 MYH9 RPS27L SELENOT SLC35G2 CDH6 AKIP1 SPECC1 ZNF385A LEF1 GRK6 DBN1 FSTL1 KIRREL1 ADAMTS12 CXXC5 ARL5A MYADM FBXL20 MCOLN1 TMEM54 AKT3 MEAF6 SYTL2 LIMK2 TIMP4 FGFRL1 TMSB4X COLEC12 TCEAL3 CAP1 CALU SMURF2 RBMS2 G6PD ABCC3 LITAF SOX9 ITGB8 PABPC4 RAC1 KDM6B MTFMT JAK1 NMD3 EIF4EBP1 SPIRE1 ATG4D CHST3 DOCK5 TMEM160 H2AZ1 YWHAB SYNJ2 PDGFRA CADM1 NIPSNAP2 FHL3 SYN1 FSCN1 C8orf33 SMIM3 ZC3H12A OSTM1 MSN TNFRSF10B GRIA3 DPYSL2 YRDC TNIP2 SNAP23 BORCS8 DYNLT3 PLP2 ZNF579 PTPRE KLC2 LGALS1 GALNT18 RNF128 HEBP2 NME7 NRBF2 CSGALNACT2 ITGB1 PIEZO2 SLC25A24 OLFM2 CDKN2B FADD ENDOD1 APOL2 INAFM1 BSG FLNC UBE2S EOLA2 ARF6 MTHFD1L LTBP2 HIVEP3 ULK4 COTL1 HYAL2 NTAN1 SH3KBP1 DLG5 AAGAB IGFBP5 FRMD6 TEAD2 BTBD10 ZNF821 SPATA33 GNB2 BCL10 PDXK PITPNM1 SLC38A6 PPP3CA MRPS21 NRP2 CAV2 CDC42 ZNHIT2 C12orf75 STX1A COL7A1 BCAS4 KRABD1 TTL TMEM50A KPNA4 ADGRG1 CNN3 TULP4 B3GLCT VMP1 GEM CNN1 UBXN11 EVA1A C3orf52 PMP22 JKAMP TBC1D7 PARVA MARCKS PIP4K2A TTYH3 ZNF224 SH3BP5L RTCA TXNDC9 ALPK2 SPOCD1 TVP23B RXRB CSTPP1 IFT20 MAP7D3 SSBP3 MARCKSL1 PLXNA3 SIRAL1 SLC49A3 PRR5L NCBP2 PTMS ICMT ZNF92 ACTL6A TRABD2B RAMAC ARHGEF40 PAWR HRAS SPATC1L FAM89B FAM229B TMC7 HBEGF ADAMTS9 MFGE8 YKT6 SERP2 UACA SEC14L2 STN1 RPL15 NENF GPR137B CARMIL1 IMPDH1 NECTIN4 SNX27 ERI3 VCAN KLHDC8B WDR13 PHACTR2 CCDC126 EGLN3 NETO2 CERS5 NRP1 CCNI EDA2R VAT1 STRAP POLR2L WRAP53 CDK16 LHFPL2 NPHP1 POMGNT1 ADAM19 CNEP1R1 PLPP4 TPM2 TBCB ITGB1BP1 LY6E RELB SFXN3 PITPNC1 ZNF827 PPP1R14A FZD6 UBALD2 NBPF14 DHX32 DUSP10 SPARC PTPRG DSC2 RSPRY1 GPR87 CDC34 C5orf24 SMURF1 EPDR1 KCTD10 TADA3 CIZ1 SFT2D2 FGFR1 CREB5 CTTN UBE2W CDKN2A MXRA7 LIF SEPTIN9 CCDC50 TMEM59L PIEZO1 VAMP3 NR2F1 BDNF SMAD7 ARPC2 CNPY4 NQO1 FEZ2 OSCP1 KCNG1 WDR73 OLFML3 LIMA1 PXN TRAPPC1 CEBPB FLRT2 HAPLN3 GLTP IQCK FKBP14 PIGB EID1 ZFAND3 EDN1 LRRC8A RBFOX2 C14orf132 UBE2Z CD276 AOPEP SLC27A4 GIP TCTN2 IGSF3 TMEM92 TRIM32 MMP24OS ADAMTS6 MAP2K2 CD52 ARL4A POLD4 SIRPA CHMP3 COL9A2 MLLT11 FAM241A GET3 EHBP1 UBE2Q2 ARHGEF35 ABCC10 TSR3 ANXA8 TWF1 SENP5 SVIL JPT1 FJX1 FUT8 ZNF146 SUFU TMEM45A TFDP1 BCL7C MICAL2 UBE2J2 AKAP8L ZNF639 SNX12 SLC7A6 SMIM30 IGFL2 DGUOK FHL2 BLOC1S2 MAF OAZ2 CCZ1B EYA3 QSOX1 SRP9 SRGAP2B FAM32A UBASH3B GULP1 SGCA BCR PPDPF CAPN2 DNASE2 EGR3 BLOC1S4 KHDRBS1 UBN1 CLCN7 RNF7 RFLNB TMED3 HIKESHI SMIM29 LYRM2 PACS1 C8orf82 PEDS1 RUNX1 DEGS1 ATG101 S100A11 ATP13A1 BTN2A2 WWTR1 TIAM2 SLC7A5 CTNNBIP1 ITGA3 FBXW9 ZDHHC2 ACER3 REEP4 ORAI2 CXXC4 FMNL3 CNOT12 TMED9 NSMCE3 NCF2 FANK1 PRR7 S100A16 NUDT18 RPGRIP1L SACS NBL1 MRTFA TMEM9B TSPAN15 TPRKB F2R HACD1 MBOAT2 ZYX SALL1 PRKCA SNX25 ZNF626 PCSK5 RNF11 ATN1 TMEM184B ADAM17 VASH1 PGAP4 CCDC85B TET3 HES4 HSD11B1L PHPT1 MMP14 DZIP1L PRMT2IP DEAF1 LPCAT2 CHMP4B SMG6 MMP2 MCUB YWHAH CTNNB1 DCUN1D5 MALT1 IFNGR2 IDUA DDB2 LENG8 IQGAP1 ATP6V0B ATP6V1G1 STK38 SERPINB6 MTURN FRMD8 LAMC2 BECN1 PTGFRN POLR3H NGF PLK2 BMF CBX6 MVP KRT18 S100A3 PMEPA1 F8A1 TXNL4A BBLN RUSC1 RRAS UNC5B ANKRD40 PLAUR MOSPD1 BMP6 SOX4 ZNF738 TMEM51 LAMP5 FAM171A1 PHTF1 AP1S1 DNASE1L1 CENPV KLF4 CPE GAS6 PALLD SLC25A14 LYPD1 TMEM167A BAX NES LAMC1 TMEM243 RASAL2 PCED1B SNCG HMGXB3 ZBTB38 LRRFIP1 DNAJB5 PLOD1 FKBP7 WNT5B BBIP1 ITM2C TMEM132A ZBTB1 AP1S2 PRICKLE2 MICALL1 PTPN14 AMOTL1 AMOTL2 DUSP14 AKAP12 RASSF4 KLRC2 AMIGO2 WFDC3 SLC39A13 FOSL1 LIMK1 DIMT1 BMP1 CRACR2B ZNF524 GIPC1 PPP1R2 COL5A1 TFPI2 FBLIM1 TLE4 GNB4 DYNC1I2 IRF2BPL CHIC2 SLC25A51 ARSG ACAP3 CDK5 KRT10 GPC6 SLC35F6 ANXA1 CD58 RALB TRADD SEMA3D CD2BP2 TFF1 NTMT1 UNK COL1A2 RCN3 RNF121 PORCN DRAM2 ATP1B1 RHOD DPYSL3 GTPBP6 ZFYVE21 SPRY4 NPPC TSPO DNAL4 CHST1 CELSR1 DAPK3 RECK ACBD3 WDR41 SULF2 ELK3 DNAJC22 TRIAP1 P3H2 POLR1G RETREG2 MSX1 ZNF503 LRP10 BTBD19 RABIF SNF8 JAG1 CENPB KCTD17 SPRYD3 YBEY TMEM120B FAM50A NDN PHLDA2 NUDT4 ZNF469 TM2D1 GAS2L1 NMB PPIC ST3GAL4 DNAL1 SPHK1 SAC3D1 CAV1 CNIH3 EFHD2 RNF139 COMP IDS REEP3 ELK1 RHOB STUB1 NXPH4 PTPRN ADO BAK1 SELENOW IKBIP ENAH PKD2 UBE2D1 APBB2 PDCD2 CCDC92 CAMTA2 UPP1 TGFBI TMEM185B TCF4 DTX4 FXYD5 DYNLT2B ECE1 XTBD1 IER3 RPUSD1 PDGFA MAP1LC3B LTBP3 DCBLD1 PYGB C19orf33 PHLDA1 ATOSB RHOF ZNF880 UCK2 TMEM165 NCK2 IFI27L2 RAP2A ITGA11 ADAM12 XPR1 CTSC FOXS1 SLC66A3 LBH ARPC4 WDR54 TMEM248 ZMIZ1 IKBKE GSDME METTL27 P3H3 KRT7 LARP6 KDELR3 MTMR2 LOX LRRC8C CD44 RRAD UCHL1 CAB39 NANOS3 RHOC ARMC9 SMIM15 ZC2HC1A OSBPL3 SLC10A3 PIK3CD ATF7 ZBTB22 TAF9 UBL7 EPHB6 MKKS LEFTY2 KCNN4 SELENOM CITED4 SERPINB8 PYCR1 DMRTA1 POMT2 ZNF706 F2RL1 CAMK2N1 ABRACL RPS19 YAP1 UBE2D4 TRIM8 CLIP2 ASAP2 RAB4B MORC4 KCTD13 SCUBE3 CNPY2 IFRD2 TGIF1 SPRING1 PEA15 MDFI FIBP SHARPIN SH3GL1 PRAG1 MYLK ANTKMT YIPF5 JOSD2 OCIAD2 WARS1 RASD1 MRAS NME2 KCTD11 FBN1 EEF2 CYB561A3 NPW NT5DC2 GLS ODF2L HSPB8 SRPX MIB2 SMIM13 BROX AGTRAP PTP4A2 SLC35B3 HS3ST3A1 ARHGAP31 ATF3 ROR1 B9D2 SEMA3B GALNT10 MEAK7 EPPK1 TMEM230 CDKN1A NHERF2 GLMN BCAR3 SLC41A2 TTC3 SERPINE2 FMNL2 SNAP25 ULK1 RND1 MAPRE1 MICAL1 DENND2B HOMER2 TNIK CST6 RAB22A SNAI1 COQ10B P3H1 GLIPR1 SPATS2L ACVR1 BICD1 MUC12 CASTOR1 NUMBL FKBP10 EVA1B TIGAR MEX3D PLAU RPL22L1 SDC4 SCAMP4 BLCAP MFSD12 CDK6 APP ZMAT3 COL6A3 CCN2 CLDN4 CCDC71 MAP3K4 PGM2L1 CCNA1 ENTPD4 ZNF516 RFK NAV1 KLHL5 FAS TMEM203 DPH3 DZIP1 LEFTY1 ZNF697 SMARCD1 R3HDM4 IGFBP7 CARD11 RNPEP CD151 FN1 ZNF771 SGK1 P3H4 EIF5AL1 PPP1R13L P4HA2 CRLF1 MED21 SMAD3 XRCC4 ARMH4 IL15 MAP1B BEND6 COL1A1 NABP2 MFSD1 CREB3L1 HMGA2 ASNS TANC2 ABLIM3 TIMP1 NIN ME3 FBXL6 BBC3 TMEM107 TMEM138 ACTN1 COMMD5 NOL3 FLNA DLGAP4 C1orf216 FHOD1 TPBG CCND2 TBCC RIN2 MSANTD3 ZNF703 ANXA8L1 PTPN12 TNC RAC3 GSPT1 NBPF1 MLXIP PPP2R3C LIMS1 PRSS3 ZWILCH IFT46 SLC16A2 ARF3 BCL7B SLC12A2 STXBP6 FKBP1A GREM1 ODAPH TRAF4 EFR3B WIPI1
Column: EMS151900-supplement-Figure_6_Source_Data.xlsx-DEG_HBO_differentiation_to_chol-Unnamed_60

Paper: PMC7617064 (part 16 of 20)
